Paper: PMC5351761
Source: Rummagene, which extracts columns of genes from supplementary tables. Genes are given as human symbols even where the study used another organism, and not in the table's order.

Column: mco-06-02-0139.nxml--PRDX_family_member
Caption: recent findings regarding the dual action of PRDXs in tumorigenesis are reviewed and discussed. **Table II**  Differential expression of PRDX family members in tumor types.aPRDX1PRDX2PRDX3PRDX4PRDX5PRDX6
Genes (6): PRDX1 PRDX2 PRDX3 PRDX4 PRDX5 PRDX6
